Paper: PMC3786896
Source: Rummagene, which extracts columns of genes from supplementary tables. Genes are given as human symbols even where the study used another organism, and not in the table's order.

Column: pone.0076118.pdf-3-Unnamed_0
Genes (8): CD34 CD44 CD80 DPP4 ITGB1 NT5E PECAM1 PTPRC
